Paper: PMC11927317
Gene lists read by software from the paper's tables and supplementary files (Rummagene). Names were converted to human gene symbols, whatever the organism studied; row order is not kept.

Column: 13024_2025_Article_824.nxml-Table_2-Gene_symbol
Genes (6): UQCRC2, SIRT2, SIRT1, ATP5F1B, LDHA, MDH1
